Paper: PMC3342368
Gene lists read by software from the paper's tables and supplementary files (Rummagene). Names were converted to human gene symbols, whatever the organism studied; row order is not kept.

Column: fimmu-02-00090.nxml--Unnamed_0
Caption: We cultured stromal cells in the presence of IL-**1**  Gene expression of factors relevant to plasma cell survival which are produced from stromal cells exposed to IL-1β and IFN-γCXCL12IL-4IL-5IL-6IL-10IL-21APRILBAFFICAM-1VCAM-1
Genes (7): ICAM1, TNFSF13B, CXCL12, IL10, IL5, IL6, IL4
